Paper: PMC11812244 (part 2 of 2)
Source: Rummagene, which extracts columns of genes from supplementary tables. Genes are given as human symbols even where the study used another organism, and not in the table's order.

Column: 12987_2025_627_MOESM4_ESM.xlsx-S_suis_Plg_vs_Control_Up_DEGs-gene_name
Genes (1672): SF3B1, TRPV2, EGR1, TPD52L2, PDC, KCNS3, RHOBTB3, KIF2C, TRIM36, FKBP1B, BIRC3, RPS7, SREBF1, LAPTM4A, XAB2, CORO6, INSIG1, SMOX, CCDC9, HSD17B11, KIF22, PRKCSH, NAT14, TBC1D10A, MSI2, SLC25A43, RNF126, SOX9, CRB1, UCMA, SLC7A3, LEPR, GUCY2D, HMGXB3, FOSB, NCK1, PTGES, RGS10, TJP3, BAZ2A, INSRR, CBX1, ECE1, RDH12, SLC39A10, KCTD16, GAS6, DUSP15, TIE1, PLA2G6, ISL2, NBAS, DRD2, MRPL14, RSPH9, RPL35, RPL23A, MTA1, SLC25A5, AKAP17A, TTYH2, AEBP1, SLC39A14, TCERG1, SLC26A6, MAP2K2, ALKBH2, GLYCTK, GRIN3B, NDUFAF7, TRPV4, NECAB2, PNCK, ARHGAP23, CYP26A1, CTNNAL1, GNG8, PPIL4, SORBS3, ALDH2, PRRT2, SEPTIN6, KLF6, FAM241B, RPL3, ACTR1B, KNDC1, SNAPC3, CDYL2, GRIN2D, P2RX2, NMNAT3, PGM1, BCL3, RPLP0, PRPH2, TPST1, SIAH2, TNFAIP3, DDX5, SNRPE, SNRPG, BTBD2, CLMN, HERPUD1, KIAA1755, EEF1D, CEP44, C1QL1, AURKA, ZNF536, EEF1A2, MAP2K7, PIP4P1, SLC41A3, SFSWAP, EPHB3, COMMD6, HSF4, EPB41L5, SMTN, WDR54, ZNF282, COL9A1, ZNF275, METTL25B, HSPG2, PPP4R4, NAAA, LHX4, DYRK4, APCDD1L, RAB11FIP1, RPS28, KHDC4, RPL10, TECR, KLF9, BOD1, C12orf75, EXD3, AHCYL1, CADM3, GFPT2, CCPG1, PIM3, LATS2, ECSIT, MAFF, SLC25A28, MAPKAPK2, ITPRID2, CERKL, VAX1, CPLX4, DPY30, COX6B1, GBE1, PKN1, FBXL12, CS, BGN, HDGF, PDZD7, HEYL, PLPP7, TRPC1, QPRT, SATB1, PLEKHD1, RFFL, ZDHHC22, TRPM4, ATP5F1E, MZT1, MRPS5, PTTG1, EMP3, ARID3B, TUFT1, PAIP2, LYRM4, CDHR1, TNFRSF10B, EIF2S2, EIF4EBP1, PRSS35, RAX, TMEM52, ACTG1, PRDX5, RPS13, KCNH6, UBALD2, GNL2, SELENOK, RPL35A, SSR2, SPICE1, ME3, SNCG, GNAT2, ECI1, RUMY4, IGBP1, SFTPA2, NSUN7, MDK, SUPT3H, CIAO2B, HSD11B2, RPS15, COG6, CACNA1F, RPL7A, QPCTL, PTPN12, LHX3, DLX2, FOS, CD72, SELENOS, RENBP, TGFB1I1, STRA6, PML, PIMREG, C19orf81, ASS1, GFY, SELENOO, EPHA6, PAK1IP1, EPHA8, MCEE, GULP1, BNIP3L, DENND3, PCOLCE, RBM39, XRCC1, YBX3, PRDM13, TEF, RGS9, KRT10, N4BP2L1, CALCOCO2, ABHD10, RPL37, COTL1, PDZD11, SHOX, RBMX2, TNFRSF10D, MZT2B, KLK4, SND1, ARIH1, MEST, CACNB3, DKK3, MAN2C1, CEP95, PCK2, LSM7, AK3, CARD19, RPS27A, ETV5, SVIP, TFAP2D, CLRN1, RPS18, ZBTB11, HNRNPC, FOXN3, GPR157, HES1, ERFL, ETFA, NIPAL3, TCEA1, LDLR, HSPA6, RPSA2, RPL24, CDK9, KLHDC10, SMAD2, RAB43, MAPK10, MOB2, VAX2, TIMM9, DUSP9, DOC2B, PEX6, THAP4, SUPT5H, MMS19, UQCC4, CDK1, LTA4H, TAGLN2, TMED1, CCNI, C19orf53, PBX4, EIF3F, HINFP, PCBP3, ZMYM5, FAM8A1, GLUD1, ALPL, ARL4C, SNRPA1, GIPR, CEBPD, CUL7, CIB1, HDAC5, ATXN2L, H3-3B, DDIT3, TINF2, PRKCD, SDC4, NR1D1, CPNE8, CTIF, RCVRN, MYL12A, IRS2, BIN1, UBE2R2, FOXN4, WEE1, GPR83, PPM1K, RPS25, ZNF500, ZBTB16, SUMO2, TRAF4, RPS29, COX4I1, RELB, GAD1, ATF4, UBXN1, UXT, RPL12, NUTM2F, SAMD4B, SLC44A2, MRPL43, DPH5, NGFR, POU6F2, HJURP, CPNE9, PMPCA, DCHS2, EBF4, EIF1, OSER1, MYDGF, HACL2, AASS, EEF1A1, EPS8L1, CD70, METTL9, UBE2S, PCBP2, NTF3, COX10, ASAH2, HNRNPA1L3, DCXR, CXXC5, RPH3AL, RAP2C, AKR1A1, PNPLA2, FANCE, TMEM266, SPAG7, CD207, AMH, CLIP3, GOLGA6L10, RIT2, H2BC21, GPI, HES5, YAF2, RACK1, LEMD1, CCNB1IP1, PFDN2, NR5A2, PPIB, TXNDC16, GTF2E2, CKS1B, NPPB, IER5L, CD200R1, RNF181, CRX, H1-4, RHOT1, STARD10, LMBRD1, INTS10, DTNB, IFFO1, AEN, SLC25A33, CAPN5, USF2, DDX59, RPS16, TPD52, GOLT1B, WHRN, WDR86, EPHA2, DUSP6, DLX1, EMD, SDK2, NUP58, PROX1, HABP4, LMO1, RNF146, TTC29, LGI4, MVP, RPL18A, DCAF1, YIPF2, BRICD5, NAP1L1, ARL6IP6, BTBD3, CAMLG, VCAM1, TDRD3, ACADS, RIOK3, RALA, BRWD3, RPL11, TLCD3B, ALDOC, TMEM11, ANKRD10, KMT2B, PRDM1, PGGHG, PXDC1, ZNF628, SP1, TOX2, EIF4B, NIPSNAP2, DNAJB9, RPS23, CKB, CRHR2, RPL6, PPP1R13L, OR52N4, ARL6IP1, ROMO1, POLR3D, ARRDC3, ECEL1, GPR173, ANGEL1, RNF7, VCX3A, PCGF1, SRSF4, NUP62CL, PAX6, ALDOA, ISL1, MED15, ZNHIT1, IFT140, EXOC4, PHYHIPL, BTG1, NRN1, UQCRH, BAIAP2L1, MXRA7, SYCE1L, CRYBA4, SEC24A, AGPAT2, TMEM134, SIX3, SLC2A14, RBIS, EIF3I, CDKN1B, ADAMTSL4, CD55, CHCHD5, RPS26, P4HA1, CNN3, CDIPT, NEK3, STK40, PABPC1, HMGB2, FNDC5, PAK4, BCL2L12, ACTMAP, DOT1L, MPZ, CA5B, ASB3, SEC14L1, YPEL3, SNRPF, GPX4, TOP2A, MRPS2, FAU, RPS12, GPR137C, TIMM29, TRIM8, SYNPR, UIMC1, POFUT2, SUCLG2, TRAPPC2B, KCTD9, HAPSTR1, CLDN10, BUD13, DDC, IRX6, REEP4, NSA2, BIRC5, FBL, PTPRF, GNA13, SERPINA3, MTERF2, GPC6, CREBZF, GKAP1, IL1B, SF3B6, TEKT2, SF3A1, SNAPC2, KIF14, MARK4, CCDC61, PLEKHH3, LDAF1, AMPH, MSI1, MFNG, ANKRD13A, GREB1, OPN3, RPS11, OSTC, CLK1, ZNF385C, RPS21, HSPA13, H2BC5, RPL21, FUNDC2, ZFPL1, CCN2, CBFB, SNRPD2, KLF16, KIAA1958, GLUL, HSD17B14, TKT, PTF1A, SF3A2, LRP2, IAH1, PCMTD1, NECTIN2, WIPI1, CLEC4F, RHBDF1, CD99, SPINT2, HMCES, XBP1, USP43, PLK3, CDC34, PDE9A, HIBADH, SAXO5, FMN1, PIM2, KIAA1143, DNASE2, ACYP1, LRRC28, C16orf86, LCA5, CREB3L4, GGH, RRM2B, UBA1, TBX5, TOX3, RBP3, LOC102724428, NFATC4, SPAG4, PTGS2, EPB41L2, CCNA1, PPP1R15A, SENP7, RPS15A, GEM, ING1, LGR5, RPIA, AQP3, GPR3, CDC20, DNAJB13, GOLGA2, FDFT1, TLE6, SELPLG, RPSA, TNFRSF12A, SNX3, SARDH, H2AC25, PPP1R15B, GDAP1L1, SAXO4, ZDHHC17, UVRAG, NR1D2, SLC39A9, ASGR1, SPDEF, H2AC8, HRC, ELL2, GAA, RHEB, GAS2L3, POLR2C, ATP1B2, KIF17, LZTS3, CLDN11, MCEMP1, DMAC2, NPIPB6, ATP5MG, METRNL, H2AC19, RHPN2, RELT, LAG3, SOX2, TBC1D26, SH2D2A, HDAC1, IRF4, KCNT2, ICAM5, TOX, EMC7, KMT5A, FXYD3, SEMA4G, KLF4, ENO1, NDUFS5, PSME1, PIM1, STAT5B, RPL13, EIF3E, PGM3, HES4, P3H1, CXCL1, CCND1, TMEM225B, KCNJ12, TMEM44, DOCK6, CSDE1, SLC25A6, H1-0, RPL34, EPO, FUT5, KIF19, CMTM8, PMAIP1, SLC35D2, PIGA, PLEKHH2, PFKM, TPM4, H1-2, RBM22, GUK1, ISYNA1, EGR3, PNMA3, CLIC4, SHE, RPL36, TRH, MYADM, FHL2, UBE2E3, SEM1, EBP, LTN1, PLEKHG5, DCAF5, ECT2, TMSB15A, RAB5B, RCN3, ZMAT3, HSPA1A, IQCJ-SCHIP1, GRM6, SSTR5, COL2A1, GDI2, NDUFV2, CCNK, SMIM20, ESRRB, CLDN1, ZNF581, FHIP1B, UBL5, DSG2, CRY2, RPS20, GTPBP1, CHAT, PCBP4, CPAMD8, RCN1, PLS1, RNF175, SSBP2, P4HA2, GID4, RPL36AL, REEP6, EEF1AKMT3, TDRP, AURKB, SERGEF, FOXP4, PITPNM1, CMTM7, HAUS4, ZBBX, F3, RCC2, RPL5, DUSP10, COX17, GATA2, OSTF1, POU4F1, MKRN1, SYF2, CYSTM1, AUH, ARMC10, LANCL3, COX7C, TTYH1, VPS37D, RPL39, GREB1L, CLK4, FHIP1A, TBCA, MED30, CLSTN3, RET, GSTM2, CCN1, FOXO4, COMMD10, CLEC19A, MTARC2, RPL31, RPL27A, CCNB2, AHCY, UBA52, METTL26, RRAD, MTA3, EML2, RPS3A, LDB2, NDRG1, JDP2, MAB21L1, PTPRH, SELE, ZFAND1, AGTPBP1, GADD45A, SELENOM, STMN2, ESRRG, MAP3K14, CMC2, ATOH7, SH2D5, NR4A1, DRAM2, GNAI3, SRP68, COASY, YES1, DDB2, PQBP1, RBPMS2, TRIR, NIPSNAP1, PTH2, UCKL1, SRSF5, TMEM47, TUBD1, KCTD19, EIF3G, FOXO3, UNC119, RGS22, NUAK2, MOGS, MAGI3, SF3B5, TIMM17B, EIF1B, UBE2E2, CACNG6, ADM, LRATD2, CNTFR, PRELID2, ZNF385A, NUCB1, GABARAPL1, ERP29, SRF, GAB2, ZNF787, NFKB2, NTAQ1, STK26, NXT1, VSTM2B, SEMA5B, KLF8, SPRY2, EBPL, NECAB3, ATN1, PANK4, PEX2, STMN4, TRAF7, AFMID, ARC, ATF3, TMEM38B, H2AJ, SLC38A4, SIX6, JUP, LTAP1, BCAS3, PARD3, DUSP1, PKDCC, POU2F2, SPTSSA, STK3, CRABP2, MAF1, MYL6B, SSR4, PHYH, CEACAM19, RAB2B, TEAD3, SLC26A11, RRAS2, ATP5MC2, TH, MGARP, PCNP, FAM209B, BTG3, MPP3, PCCA, SMIM26, RPL7, CRTC2, PKIB, VASP, SPTLC1, RXRG, TMED3, CLEC18B, TBX2, BMPR1B, SLC38A3, CEP131, MBD6, SAT1, ANKZF1, CIMIP1, ANO1, TMTC2, DCTN3, ABTB1, PDLIM7, ZFAND2B, MAP2K5, GAL, FAM222A, CYFIP1, GTSE1, RALGPS2, VMAC, RHOA, RPL38, SEC24D, LIMS1, TRIM62, ARF1, COX7A2L, CSNK2A2, PNN, ACSL4, H1-10, MAD2L2, SNRNP200, IER2, SART1, FAM221A, TMEM101, DMTF1, UBC, ASMTL, RPL27, MED25, CNNM4, TMEM258, DAZAP1, PPIL3, CDKN1A, ISG20, BSDC1, ADGB, LGR4, ABCB4, DHRS7, KCNH2, MSL1, MAD2L1, LIF, CRTAP, PAN3, PAK1, SLC1A7, VDAC2, PNKD, DPM3, NBDY, RCOR2, CCNA2, SLC25A40, YPEL5, UBAP1, PYY, RARA, MXD3, CASC3, PRDX4, CXCL11, PHF5A, SNRPA, TMUB2, CXCL8, ADA2, NRSN1, LACTB, NID1, MRPS26, CNTN2, HILPDA, QRICH1, CIRSR, MAN2B1, C14orf39, SHD, TFE3, PEA15, GCK, WNT11, SRPRA, VIM, ARHGAP19, FZD5, GYG1, TRMT112, AP1S2, HSP90AB1, MINDY2, BRPF1, RHBDL3, BCORL1, KLHL24, DDX17, PIP5K1B, PER3, PSTPIP2, URI1, WASF2, ZNF561, ATP5MJ, KLHDC2, TIMM17A, DPH1, BTF3, ACHE, DDAH2, GPRC5C, CDCA4, CLNS1A, TATDN1, HERC3, LRCH2, RPL22, MSANTD7, TMED4, DNAJB1, FBRS, SPACA6, RORB, ONECUT3, HINT1, UBOX5, LETMD1, RSL24D1, SLC2A1, SCRN2, C11orf96, RARRES2, RSRP1, MCL1, COL25A1, TRIP10, DR1, PTPRU, CDKN1C, FBLN2, IGSF8, SDR9C7, EIF4H, RASSF1, LPAR2, ZBTB48, CHRNB3, ZRSR2, SPRED2, BBC3, IGF1R, CNOT7, EDIL3, RPS14, SDHAF4, RPL8, TBX19, CORO2A, TROAP, RUMY1, PFKP, GNGT2, RSAD1, ZNF277, ACSF2, BTN3A1, CILP2, COL23A1, HNRNPA1, RBP1, CRYL1, TMEM74B, PCK1, RPL17, TVP23B, ADA, ABCB7, NCMAP, SARS1, PHF21A, GOLGA6L9, ESPN, RPL29, MRPL10, ESYT2, RPL14, TFEB, POLRMT, KIF12, HMGCLL1, SH3BGRL2, RSL1D1, HEBP1, KCNAB3, LOXL3, VEGFA, ERO1B, PIF1, ARFGAP3, MICAL1, TACC3, RPS6, HSPA1B, DCTN2, GNAS, ICA1, KARS1, CALM2, MGMT, CPLX1, ANP32E, RPL30, TNFAIP2, SERPINE1, PLEKHA1, PRSS56, PDLIM4, REPIN1, UAP1, GNB2, RPS27, BEAN1, SHC2, AIP, COX14, KLC4, ENO2, PLD3, ANP32B, ALKBH7, TRIM71, PMM1, RPL13A, SEMA3F, SLC7A1, ATP6V1F, CD46, PLCD1, BLVRB, RAD23A, EIF2A, FBLN1, CPNE1, SCARB2, ATP5F1A, MYBL1, HEBP2, CCNG1, AXL, EGR2, RPL37A, CNGB1, RPS5, PRPH, UQCRB, RPS19, RCN2, PHLDB3, CSRNP1, BRD4, ZFP36, ST13, ATP8B3, MDM4, EOLA2, ATP2A3, PER2, SAP18, STX5, ICAM1, CIRBP, PRPF3, BUB1, AMFR, ANXA9, EIF3D, C1orf54, ABHD1, CXCL3, SREBF2, MISP, CPNE7, CACNG5, UBE2C, ELP2, GRIA4, AKAP8, KIF13B, SLC25A37, RPS3, CLASRP, MZT2A, VSX2, TUBB2B, YJU2B, H3C10, NXNL2, GRAMD1A, GAPDH, CXCL2, TMEM191B, PPFIBP1, LUC7L2, MFGE8, ACSS3, ADAM11, WNK2, IRF2BP2, IGFBP4, CHCHD2, ZFP36L1, CCL2, EPHX2, NXF1, CDK18, CCDC22, NPC2, TGM2, EFL1, KCMF1, UQCRC2, WSB1, RPL39L, KIZ, IL6, RRAS, DLL3, POU4F2, COPS2, HLF, RAB4A, TOMM20, CHP1, NFU1, PTMA, CHRNB4, PDE6C, ONECUT2, SCLT1, EGFR, MARCHF3, HADHA, WIPF1, DNAJC21, GLO1, UHRF2, SH2B1, RPL10A, HMGA1, ASNS, FAR2, KAT8, SIGIRR, HSPA5, H2BC7, LRCH4, ABRAXAS1, TRIAP1, RAD21, NPAS4, DNAJB2, CYTIP, KRT9, DUSP4, ALKBH5, CFAP20DC, TESMIN, BDKRB2, PTBP1, SEC11A, CRACR2B, DTNA, STK24, PSMB1, DAPL1, EIF3L, NUF2, POMC, NPM3, ZFP36L2, LPCAT4, SYT9, TOMM7, SUMF2, CCDC59, RBM11, RPLP2, ZNF263, CNBP, CHMP5, HAGHL, VPS51, RPL32, RPL26, MICU1, PTP4A1, SLC2A3, ATP6V1B1, RPL23, CXCL10, SCML1, H1-3, LARP6, CHPT1, EHD4, ITGA2B, LITAF, LMOD1, LAMP2, PRPSAP1, VSX1, LMAN1, NCAPD2, H2BC6, CEP70, NACA, COX7A2, SLC25A25, MIDN, BUD31, NDUFA1, PSAP, CCDC34, SLC75A1, EIF3H, NSMCE2, RPL28, PRPF38B, MNMIP1, DKK1, PRR11, RUMY2, PHC1, GHITM, GADD45B, CKS2, ONECUT1, TSPAN7, FIGNL2, DYNC2LI1, OPTN, THRB, DAD1, KCNK5, RPL19, NEFL, EEF2, RAB31, CCDC136, PTH1R, SPRY4, ATF7, IDI1, CCNH, H2BC12, PPP1R14A, ERF, PER1, SH2D3C, LOXL4, EMC6, TNFRSF13C, RPL4, ZC2HC1A, FBRSL1, PCCB, LIPC, AIPL1, TGFB1, UBE2D2, COPG2, ATF2, KYAT3, RPS8, DYM, KIRREL2, NTRK1, TFDP2, FNTA, STARD4, KCNV2, IMMP2L, SLC18A2, ANKAR, RBMX, ETHE1, CPXM1, EPB41, GPR108, SRRM2, HOOK1, GMPS, WFDC2, TMEM59, NPM1, FGF8, CCT4, OXR1, AKAP6, TRMT11, JADE3, SCML4, DNAJC1, LRIT1, NKD2, LURAP1L, SHLD1, LIN52, TAF1D, CRYGN, HIC2, TUBA4A, DDIT4, PPDPF, EFHD2, ZFR, KDELR2, NDUFB5, FXR1, MRPL33, KXD1, EIF3M, ADGRA1, PPP3CC, RNASET2, H2BC8, INF2, YIPF6, JAK3, CDKN3, SLC3A2, BIRC2, ADIPOR1, ZPR1, JAZF1, ATP6V1G1, GUCA1B, RPS2, ACBD7, ATG14, FCHSD1, PRRC2C, FOXI3, SYT4, JUN, SCD, ADAMTS20, PELI1, QARS1, PPP1R2, CMBL, EDN2, ARID5A, NAMPT, AOC2, INHBE, RPL18, UBAC2, SPHK1, PHB2, GUSB, ISOC1, PPP1CC, TPT1, SPECC1, CADM1, CRYBG3, DNM2, MPP7, E2F4, CNTNAP4, PRR35, PDLIM3, OLA1, CHRDL1, EPS8L2, PRR36, CNN1, SPRY1, SLC25A47, SP2, SLC1A5, NOP53, GMCL1, GFPT1, ELFN1, SMNDC1, SEPTIN4, EGR4, GLRX, HELZ2, TPX2, WHAMM, ATP5ME, AKAP8L, NEUROD1, RPL41, TMEM39A, ARHGEF16, OSBPL7, RYK, H2AC6, HCFC2, PRMT1, ERGIC3, RASSF4, NEK2, RPL22L1, TP53, KDELR1, RPL15, COL13A1, NDUFB4, PPP1R1A, CD22, BCHE, MANF, MKNK2, PIP4P2, RABGGTB, CNTN3, SLC12A4, JUNB, WDR13, JUND, CABP5, EIF2S3, FGF9, CRABP1, YIF1B, SMIM24, SLITRK5, KCNK1, CNN2, CAMK1G, VAT1, NDUFS4, PCSK4, EIF2D, STK11, MYO15B, BSG, NELFA, POLR1D, NOB1, TMEM9, POLR1E, HECA, NARF, SLC12A7, TMEM269, RPS24, TPPP3, BHLHE40, ANO10, SRSF11, SYT7, MTHFD2, DPM1, ATP5PF, CCDC88B, POC1B, SLC29A1, TMEM273, CDH23, MPP1, FAXDC2, CWC27, FERMT2, DNAJC4, MPST, HID1, TMEM263, RPLP1, DIAPH2, FGF2, NUDT2, SPINDOC, GOT1, SPATA18, NMD3, TMSB10, FAM163A, NMU, DNAH14, PSTK, ARAF, ANG, SAT2, ITGA7, DYNLT3, LDB3, GDF15, EIF4A2, KDM5C, CLDND1, GRB7, KCNG2, TMEM120A, DRAP1, FOSL1, CDCA7L, DDX27, PTS, DPF2, COL6A1, OST4, TMEM123, RGS16, RPS4X, RPL9

Column: 12987_2025_627_MOESM4_ESM.xlsx-S_suis_Plg_vs_Control_Down_DEGs-gene_name
Genes (1608): SEL1L3, CHIC1, MAL2, SLC22A23, ZNF544, CSTF2, ATOSA, PSPC1, LAMC2, ZNF280C, CXCL12, CEP162, POFUT1, ZNF605, ZNF235, PNMA8B, CHI3L2, TRMU, TK2, MEF2C, TMEM229B, ADSL, QRICH2, SIPA1L1, CDKL5, PDE1C, BTBD19, SLC35E2B, IMP3, ZNF566, TMEM178B, INTU, USP51, MYH3, GPR146, MED20, SNX29, PSMD12, DDX31, ADAM28, ADCK1, CNOT9, PLXNA2, RBM34, ZSCAN31, ZFP92, NBEAL1, SLC15A2, SYNDIG1, CDC6, ZNF883, DEMA1, PTPN4, ELP1, PCDH8, ZNF239, KRT15, ZMYND11, ATP2C2, RBBP9, ADRA2A, FBXO28, ABCB8, PCF11, ZFX, NXPE3, OTX1, CD38, ZNF518B, ZNF793, AHCTF1, TP53I3, POLA1, ABCA12, SFXN5, SOWAHB, RNF121, RECQL4, CEP19, NDST3, SLC26A1, CCDC87, EIF5, ZNF860, FAM135A, LLPH, PMS2, PI4K2B, ZNF565, CELSR1, NBPF12, GPR39, MT-CO3, MAPKAP1, ABHD17C, SPATA2, CTPS1, BRCA2, FAM135B, CDH10, FAM20C, SBSPON, RPGRIP1L, POLI, DUSP18, OSR1, ZNF562, DDX52, MICOS10, TRIO, IPPK, SFMBT1, CYBC1, DDIT4L, DYRK3, SCAMP2, MT-ND2, KIF7, CDC7, NDC1, ZC3H12B, PREX2, SLC34A2, FAM120AOS, MT-ND6, STAG1, MLC1, ZSWIM3, HECW1, MYO5C, SSH2, EXO5, PRDM11, ANKRD28, OLFML3, PSD3, SNAPIN, ZNF532, DENND6A, MFAP3, RAPGEF5, BNC2, OSGEP, CAPN7, FAM217B, ENOX2, SH3GL2, FER, ZCCHC8, ZNF286A, DIDO1, PRDM2, CELSR3, PCNA, ZBED3, TET2, NEDD9, MICAL3, ARHGAP31, TMC1, TRIM24, SAA2, MED13L, ARID5B, LRRC7, PDGFB, TOPORS, KBTBD7, SIGMAR1, KLHL41, CCDC9B, RGP1, MARS2, NR2C1, SH3BP5L, IFT70A, AMER3, PHF23, ZFHX4, YTHDF2, ARL4A, DDI2, LYRM7, DHFR, PIK3C3, HNRNPM, WNT6, ZFYVE26, MBNL1, ANKIB1, TCF4, KCTD1, B3GALT9, WSCD2, TACSTD2, DHDDS, NXPH1, NOL8, LTO1, ZNF257, SNIP1, IKBKB, ZNF267, RRP1, SPTB, APC2, TXLNA, SRGN, KCNQ5, ZNF470, L3MBTL2, PRMT6, UBE3B, JMJD4, TMEM185B, KIAA0586, IPO9, TOMM40L, TLK1, CCNG2, EPG5, EBNA1BP2, FRMD3, MCCC2, TMEM140, ASXL1, ZNF485, EFNA4, ARFGAP2, RABEP1, TRIM33, ALG14, ZNF396, TP63, KAZN, KCNN3, RNPEPL1, ZNF682, CRELD2, PRKD3, SAYSD1, IBA57, FPGT, BANP, ZKSCAN2, METTL13, KCNK10, KLHL25, RBM12, METAP1D, INKA2, RPTOR, GNL3L, CNOT4, BLOC1S3, GPR61, GPR156, BCO1, ATXN7L1, EXTL1, TSPYL5, NSD1, WDR81, NR2C2, C4orf50, PAG1, TMEM74, ETAA1, B3GNT3, CCDC15, C8orf48, SLC38A7, PTCD3, ZNF620, TMIE, PDCD11, ALG11, HPS6, KIF6, SMARCAD1, CHMP6, FKBP1A, LIN28B, CCNL2, B4GALT7, STS, IL17RB, C6orf89, PCDH1, HTT, MRPS17, KLHL22, ZNF836, PXDNL, MAP10, CILK1, MRPS10, CYP20A1, MATN2, APOB, LMLN, TIGD3, ACTRT3, EFR3A, SLC35F6, GLRA3, MLIP, TICRR, FRMD6, MCF2, LFNG, TNFRSF14, JARID2, ULK4, ZKSCAN1, MYBL2, GPHRA, DENND4C, GDA, BRF1, EPHA7, ZNF281, TAOK3, F8, SLITRK3, VPS50, CAMK2B, CHRNB2, ZNF440, DICER1, OSBP2, GEMIN4, AJM1, NSMAF, ICE1, SCRN3, NEFH, SRRD, NCLN, DLG2, WDHD1, PRMT9, ZNF644, PSME3, GIGYF2, DHFR2, INTS9, SPRR3, P2RX5, CPEB3, PHLDB2, TRIM61, TRIP12, ETV3L, MOCOS, TTI1, YTHDF3, TIPIN, SLC38A12, HSPA8, MLLT10, ARMH3, LYRM2, APLN, SH3TC2, SPDYE12, ZNF484, MB, DUSP19, YAE1, SLC16A13, FRYL, ABCF2, TBC1D20, SNX19, FUT8, MEGF11, TRPM7, MDM2, SV2B, PGBD4, ALDH3B1, TNFSF4, ATP8A2, AREL1, TMEM138, POLR3H, HEATR3, CELSR2, ZNF570, CCDC121, LEO1, NFATC2IP, UMPS, MT-CO1, NYX, MYD88, SLC45A4, GPR88, CMTR2, HIF1AN, HNF4A, RBM12B, LTV1, CNKSR2, LEF1, TOB1, UBAP2, ADAP2, FYCO1, CLP1, MOB3A, NUTM2B, ATP10B, ELMOD2, KLHL11, LMO3, REV3L, TLCD3A, ZNF736, ARHGAP32, ZNF773, FBXO9, DDX28, KCNJ3, SYN2, SLC35E3, SHISA9, AP5S1, ARL10, PEX11A, CCDC177, SAXO6, MYO5A, MT-ND4, ABCD2, BCL11B, NAA40, SLC19A1, ACTA1, LARP4B, ZNF326, WDR35, EXOC6, RBM28, ADAM12, FASTKD1, SMYD1, INO80, MEGF8, PKD1L1, GSPT2, RIMKLA, ZFP37, TP53INP1, MYT1L, GRAMD2A, CBX2, SP140L, GAREM1, CBX6, ZNF480, USP48, FOXRED2, NUDT19, ZNF737, RASL11B, ZNF69, LCLAT1, GOLGA1, SLC35B4, CAVIN3, BRD3OS, NBPF26, NME6, MAB21L3, FAM151A, MAVS, CCNE2, DNAAF10, THNSL1, TXNDC9, TRIM68, PPP2R1B, INO80D, TIAM2, SIPA1L2, ZNF718, DDX46, APBA2, FDXACB1, RTL6, IQSEC3, SHC3, PLD5, PRDM8, ANKRD52, TMPRSS13, B3GALT6, PKHD1L1, TNS3, NHLRC1, AGGF1, EML6, MED7, BAG2, DEXI, BMP3, TP53BP1, KRT7, ZNF416, PFKFB3, ANKRD31, ZNF493, ZNF621, ZFP82, TRAM1L1, CDK5, TNRC6A, FAM13B, BTBD6, SPOPL, ZBED5, SIK3, BRCC3, WDCP, GTF3C4, CYTH1, RPS6KA4, PPIL1, FIGNL1, VMA12, NUP155, ZNF75A, SRSF2, BEST1, RAB40A, BIVM, HEY2, COG8, ACOT11, ZNF549, ANTXR2, NOTCH2NLC, ZNF135, BLM, PPCDC, ST6GALNAC5, MMAA, FOXD4L1, VTCN1, PGAP1, ZNF264, ETFBKMT, CPEB2, ZEB2, MORC3, ITGB2, FSCN2, LOC102723475, CDH15, TMEM26, RHOV, RHOBTB1, ARID4B, TONSL, MYH7, RRP36, KDM2A, PHAF1, PRORP, FERMT1, SLX4, POLR1A, SETD7, CROT, CEP152, LAMA3, IRAK1, PNPO, JHY, DAGLA, MRPS18C, CSNK1G1, MGA, VRK1, GABRA5, SLC1A3, NUTM2D, NQO1, FAT4, B3GNT2, STX11, NXPH2, NPR3, MT-ND5, ZCCHC18, URB1, C1orf50, NAV1, MRTFB, NEURL4, PRDM16, PKP3, MSTO1, APC, SNX9, HLCS, KALRN, DNAJC30, MFAP3L, ZBTB47, PIK3CB, MCM8, DDX20, DISP2, FLCN, UHMK1, FEM1C, ACAD8, NPAT, ZNF708, ZFP30, MT-CO2, SLCO5A1, RASGRP1, PRODH, PSMD5, ZNF354C, ITGB7, ZNF19, VPS13D, ATG2A, ACAD9, ADAMTS9, GPD1L, SLC16A7, PIGM, MLANA, KIF26B, SLC68A1, PRR19, STRADA, B3GALT5, MAGI1, PHF14, LHX9, FBXO5, EGLN3, SLC35D1, GRIA3, SEC22A, HYLS1, EVX2, ZFP69B, KCNJ2, GJC1, ZNF518A, ITIH3, MTMR12, SRRM4, NUFIP2, GINS4, TRIP11, FAM13C, SYT16, ESCO1, GEN1, JAKMIP3, MFSD1, C10orf90, ENTPD1, NBPF14, ZDHHC14, ZNF283, FAM120B, SNCAIP, ORC2, RANBP2, SLC43A3, TBK1, FITM2, CCDC8, PAFAH2, DHX37, MARVELD1, GPR12, KCND3, LRIG3, ZNF790, RTL8B, SFT2D2, PRKAG2, GTF3C2, USP8, MAT2A, POP5, CCDC137, RIOX1, OTUD4, KIAA0319, CES2, C3orf70, TRIM2, SMG8, C2orf42, ZNF614, PTPRB, IDE, MEX3B, SV2C, OSTN, DARS2, MAP9, CD163, TMEM165, NUP188, ZNF638, SLC1A1, CNNM1, CTTN, BMP6, ENKUR, MBTPS2, CHAMP1, DNASE1, YTHDC2, TTN, POLR1B, TRMT61A, DNAJC9, ADAD2, PAK6, SLC6A9, GPD1, SHISA2, PLCXD2, NOTCH2NLB, FASTKD5, LRRC4, TGFBRAP1, NOPCHAP1, LRCH3, LRRC55, BTBD9, ZNF589, THSD7A, TANGO2, ZNF778, FNDC10, ZNF786, TMEM268, ITGA2, AP1G1, SUMF1, GCC1, CPLANE2, B3GNT5, SYBU, IFIT5, ZNF345, PDZD2, ASXL3, SMPX, BRCA1, MTG1, ATRN, PDCD6, CCDC97, TXNIP, ZNF606, FER1L6, MYO10, ZFP3, PPIL2, COMMD9, VEZT, ZNF783, TGS1, ERC1, PCNT, SUOX, RAPGEF1, MFRP, LARGE1, TM7SF2, ZNF654, RICTOR, SERTM1, ZNF583, PALM2AKAP2, GNG11, ESCO2, HUNK, IL34, SH3PXD2B, CEP164, THTPA, ADPRH, HACD2, PMP2, SLC25A16, GRIK3, CELF2, TEX261, EMSY, CWC22, SLITRK1, PPP6R2, CCDC149, GABRA4, ZNF2, ANKRD34A, SSTR1, GLB1L2, ST3GAL1, MTUS1, RUVBL1, ATG2B, LRRTM4, FIBP, ZNF689, MPDU1, SACK1B, ZMYM2, FBXL18, ZNF260, UBTF, GRK4, PDP2, FAM227A, ASPNAT, METTL8, MGAT5, SPOCD1, FMO1, GRAMD1B, MFSD6, EFCAB5, BRD10, SCAND3, ZNF14, RSPH4A, RASSF10, LDLRAD4, MYBPC1, ZNF300, ANKRD44, DSCAML1, GRWD1, SLX4IP, MAP7D2, PELI3, PWWP3B, MTHFD1, RNF24, FKTN, ZDHHC16, KCTD20, CLN5, ZNF217, WDR77, STIM2, ATL3, ALPK1, ANKRD45, B3GALT2, ITGA9, TRPM2, HAPSTR2, PJVK, NRDE2, VAC14, ZNF233, ARHGEF37, CEP170, EEIG1, ZNF81, DNAJC11, AGO1, CRPPA, GABRP, NPY1R, ARMCX5-GPRASP2, NFIA, ST6GAL2, SLC16A8, MEIS2, ZNF234, ZNF681, PPP1R3G, ZSCAN22, ARID2, ZNF804B, RGL1, ALG2, RHOBTB2, MRPL35, RIMOC1, WASHC5, RIMBP3, SLC30A6, PRR22, UGGT1, NTSR1, DCLRE1A, MSRB1, ZNF879, MAD2L1BP, CLSPN, TMEM250, ALG1, PUS7L, GRIA1, PPP2R2B, FEN1, NFYA, TRAK2, ACADSB, TTC9, TANC2, VEPH1, ZNF594, E2F3, RGS7BP, ITGB3, NHS, CDK17, SOX6, SATB2, ZNF79, RTL1, NMRAL1, SLC49A3, ZNF112, ZC3H4, ZNF302, NAA30, SEMA3A, FUS, MDN1, HIVEP2, LDLRAP1, ACTR8, PCDHGA1, ZNFX1, MYO5B, SPRN, PRL, RESF1, TLR4, RIT1, EOMES, ZNF772, NACC2, PDIK1L, TRMT2B, RAB39A, LMTK2, SLC44A5, FGD6, CCNF, TIFA, RPP25, MIPEP, ZNF607, FLVCR2, ST18, GDPGP1, ZFPM2, NDST1, NEXMIF, ADNP2, BCL9, FAABTP, AMD1, F2RL2, ZBTB25, LMO7, SLC30A4, NCDN, CYREN, SPHKAP, ZNF669, BLTP2, LIMD1, DNAJC13, BTRC, CALN1, AARS2, NUTM2E, ANGEL2, TLN2, MBP, N4BP1, TATDN2, TENM4, PFAS, CTSA, SHISA6, TMEM127, DBX1, ZNF236, ZNF671, ZNF658, TOR1B, XPO5, RAB9B, HARBI1, PRTFDC1, CCDC102B, PRMT2IP, ZNF678, DESI1, GALNS, PIGP, MAP2, GLI3, FRMD4B, KCNN2, RGPD8, SHQ1, SRPX2, DLGAP1, CHAC2, SLC1A2, HELLS, MCM4, ARID4A, HDAC4, SLFN5, SLC61A1, CTTNBP2, GNPNAT1, CENPO, INTS5, SGCD, COG2, CHD9, ZNF512B, LIPT2, PDE1A, ANO2, ANKS1B, RAMP1, TMTC1, BEND3, ZNF823, BSX, ANKHD1-EIF4EBP3, UNC5C, YY2, C6orf62, KCNV1, ARMC6, BMP2K, ABHD6, TNRC6B, DISP1, KIAA0513, BRIP1, CCNT2, TBR1, C4B, SNX8, ARHGEF7, BRINP1, PRR12, FBXO30, SLC26A2, MLYCD, SLCO2B1, DPP4, PCDHB16, SHPRH, RWDD2A, PUS7, PFDN5, ASPA, CCP110, NETO2, MS4A6A, FGF18, SETBP1, GPR180, ZNF552, WDR5B, TBC1D30, MTRR, SMIM5, CCDC88C, PDZRN4, ZNF517, ZNF292, FMNL1, CHST15, ZNF616, WDR4, ZNF892, GOLGA3, PARD6B, ZNF33B, RAD51D, VAPB, ZNF347, C12orf43, RBM45, FABP5, TRAF6, HK3, CTDSP1, BMF, SLC5A6, PIGBOS1, RRP7A, KIF21B, SLC36A1, GINS1, SLC49A4, TRIM29, FAM13A, LAPTM5, PDE10A, USP42, C1orf105, MRPS11, PEX3, UQCC3, STIL, RELCH, TUSC1, FUT4, ZNF41, POFUT4, FASTKD3, SLC25A21, C3orf38, FICD, MACIR, ST14, SRM, USP31, PCYT1A, FLRT3, NOS1AP, WNT2B, GIT2, EPHB1, ZFHX2, MTF1, TBC1D16, FAAP24, CAMKK2, SCYL3, PIK3R3, CCDC71, SLC46A3, ZNF454, CCNYL1, DSTYK, ALG8, CARMIL1, ABRAXAS2, C1QL3, STARD7, MYCL, RAD50, ABCA1, COA7, DGCR8, CTNS, UTP20, RNASEL, USB1, AUTS2, ENTPD5, ZNF525, NCBP1, ROCK2, SGK1, HEATR5A, NPTX1, SULT1B1, IFT172, ZNF253, UBQLN2, GRAMD4, KCNA2, OGT, POU3F4, SLC4A2, ARRDC4, ZDHHC21, GPR19, RTP1, CEP68, EIF4G2, MT-CYB, KCNH8, SP5, PCDHGA10, CLMP, LPAR4, FBXL3, HGH1, ZHX3, CHM, PPARGC1B, ADAM23, ASTE1, BRD2, LRCH1, COMMD8, CLIP1, ZNF180, COX19, ELAC1, TMEM177, MYL11, NSF, ZNF551, HAUS3, ARHGAP30, SLC24A2, LOC102724159, SCN2B, ADAT1, ZNF613, FAM111B, SAMD5, MOCS3, TRPM3, TARS2, ANKFY1, AOPEP, AQP11, DAB1, SOX5, FNDC1, SLC38A10, ZSCAN20, KLK11, RASSF2, VPS39, GPATCH1, PCDHA11, GPATCH11, AMDHD2, ZNF304, ZSCAN32, NCOA5, MYO7B, SPON2, GATM, DTD2, TRMT1L, PPARGC1A, MMACHC, UROS, ZNF432, IL33, CLEC16A, ITGB6, SPATA31H1, AKAP9, NSUN2, PPP1R17, ZNF527, ALG9, COMMD4, ANKRD26, CSTF2T, MVB12B, CHRM1, ARHGEF40, NECTIN4, IGFL2, ERCC4, ZBTB39, TRIL, SPECC1L, ACP2, DBR1, NFIB, GNPTAB, UBR2, DIO3, SLC16A14, DUSP11, SDHAF2, ASF1A, DGKI, TMEM139, SLC9B2, HS3ST4, PRKG2, FSD1L, ICMT, KCNS2, PRR14L, LRRN4, TAOK2, UTP15, IQCE, SIAH3, ACTL10, SLC25A53, TMT1B, HR, RBSN, MFAP1, NANP, MTCL2, RTN4IP1, SENP8, NEMF, VTI1A, LRRC1, SPATS2L, MRTO4, POLR3A, POP4, TSR1, ARSB, MAST4, TCEANC2, NDUFAF6, SPEN, PAQR8, ZNF827, DUS2, UBE2D4, KIAA0753, DIO2, POLR3B, STK38, SYT14, XPO4, DOK6, KIF3B, PURA, EHD3, CLDN2, RFXAP, ZNF287, LANCL2, GCNA, MLLT3, MAP3K9, RPAP2, FZD4, UBR7, KBTBD8, SAMD15, ZNF766, ZNF124, PROKR2, ZNF468, MYLK4, DHX34, TEX22, SLC40A1, ZNF18, PIK3C2B, ARHGAP20, GUF1, SLC38A9, SETMAR, AHR, RAPGEF2, STUM, DBNL, FBXO10, SSTR3, TRAM2, NOTCH2NLA, ZC3H12C, NAXD, METTL2B, FOXD4, CDKN2C, CHST2, TRNT1, SPATA33, ADORA1, MRPS16, SRSF1, PLPPR4, VSNL1, INTS2, SEMA4D, LRFN3, VANGL1, EXOC8, GJB2, GPAM, DCUN1D1, BACH2, SZT2, PGBD1, KRABD3, AFF3, FAM114A2, PNRC2, GPR139, ATAD5, ENOX1, SLA, MT-ND1, FAM120A, MT-ND4L, MYBPH, URB2, PPP1R21, DIXDC1, CFTR, SCFD2, ZNF132, SRGAP1, NUTM2A, CASQ2, ZNF491, CC2D1B, C14orf119, AGPAT3, POU2F3, GARIN1A, MCOLN3, TTPAL, ITPRIPL2, ASB1, ESRP1, KLHDC4, CCDC30, SMYD4, TK1, UBA5, GGA3, ZNF430, AP4S1, ZSCAN26, FERRY3, BICRAL, CACNG8, CBFA2T2, SFR1, GTF3C6, PYGO1, TMEM229A, ZNF557, MBD3, LTBP2, NIBAN1, CNGA3, RABIF, ATR, RUNX1T1, SYNC, DOK3, SLC25A51, TBCK, ANAPC7, ZNF117, TGFBR2, CELF5, NHERF1, CACNA1E, MAP1A, MICAL2, EIF2B5, AUNIP, RAB36, UCK2, HSPB7, ZNF107, ZMYND8, ZNF709, PHLPP2, CYP4V2, URGCP, ITSN1, HSPH1, KIAA1549L, UNC5D, SLCO1C1, VPS45, PLCH1, B4GALNT1, JRK, LRTM1, PBDC1, RFT1, NDUFAF3, MYOG, C2orf15, EXOG, PALS2, CD180, RC3H1, CHODL, MYORG, ZNF473, GUCY1A1, EFCC1, TMEM131, CHN2, NCAN, ZNF181, CCN3, MBTD1, PXMP4, SLTM, PANX1, DLK2, ZNF782, MYLIP, CENPP, SLC30A8, CHI3L1, CYB561D1, FEZF1, GMEB2, KCNK2, TASOR, NDUFA9, TUG1, ARRB1, KCNA3, ZBED1, MBNL3, TSPAN11, CBR1, MED17, TBC1D13, TMEM181, ZNF814, BRI3BP, HAS3, METTL14, AP5M1, SPIN2A, NBPF1, RGS1, TRMT10C, FAM174B, ASB5, MAPK1, RANBP6, C1orf226, RALGAPA2, MIDEAS, NAGPA, LRRTM1, MCM10, MCF2L, PTPN21, CEMIP, ZNF609, HOXA2, IPO8, TGFB3, MT-ATP6, ZNF397, DOLK, LRRC8D, CEMIP2, PSEN2, ZNF763, PRDM15, PLXNA4, CFAP184, DOP1A, AXIN2, SLC27A4, EPHA4, FBXO33, TNFRSF11B, WWC1, POP1, TCTA, ZNF841, SLC26A4, WDR36, PIP5K1C, KDM8, GVQW3, KLB, NEUROG1, CUBN, ZNF587B, TFDP1, MLH3, PITPNA, TG, FASTKD2, LCMT2, TMEM200C, AGPS, UBE3C, KRT222, EXOC6B, NAIF1, CORO2B, CYB5R5, MCM3, RYR3, AADAT, FHIP2A
